Source: Rummagene, which extracts columns of genes from supplementary tables. Genes are given as human symbols even where the study used another organism, and not in the table's order.

Genes (77): ABL2, ABR, AKT1, ATM, AURKA, BAZ1A, BCR, BRD4, CDC42BPB, CDK1, CDK12, CDK13, CDK2, CDK3, CDK4, CIT, CSNK2A1, CSNK2A2, EIF2AK2, EIF2AK4, GAK, ILK, MAP2K6, MAP2K7, MAP3K4, MAP3K7, MAPK1, MAPK14, MAPK3, MAPKAPK5, MARK1, MARK2, MTOR, NEK1, NEK7, NEK9, NME1, NME4, NME7, NUAK2, OXSR1, PAK2, PAK4, PBK, PDPK1, PEAK1, PIK3R4, PKN1, PKN2, PRKCD, PRKCI, PRKCZ, PRKDC, PTK2, PTK2B, PTK7, RIOK1, ROCK1, ROCK2, RPS6KA1, SLK, SMG1, SRPK1, SRPK2, STK24, STK26, STK38, STK38L, STK4, TAOK1, TAOK2, TLK2, TRIM28, TRIM33, TRRAP, TTN, VRK1
Column: 42003_2022_4389_MOESM5_ESM.xlsx-RBBP9-FLAG_MS-based_Interactome-Kinase_names
Caption: of its biological function(s), we resorted to RBBP9-FLAG overexpression followed by co-immunoprecipitation-mass spectrometry in HEK**2**  Supplementary data 2

Genes (15): ADAM10, CDH1, CUL3, DNM2, DSP, IRF6, NF2, NOTCH2, NOTCH3, NUDT11, PLK1, RASA1, UBB, UBC, WHR1
Column: 42003_2022_4389_MOESM6_ESM.xlsx-Loganathan_et_al_2020-Unnamed_0
Caption: Recent works46–49 based on mapping the genomic landscape of sporadic head-and-neck cancers have implicated PI**3**  Supplementary data 3

Genes (15): ATM, BIRC2, CCND1, CDKN2A, CDKN2B, FADD, MYC, PIK3CA, PLK1, SOX2, TNFRSF10B, TP63, UBB, UBC, YAP1
Column: 42003_2022_4389_MOESM6_ESM.xlsx-Hui_Cheng_et_al_2018-Unnamed_0
Caption: Recent works46–49 based on mapping the genomic landscape of sporadic head-and-neck cancers have implicated PI**3**  Supplementary data 3

Genes (11): ARID2, DHX15, FANCA, KEAP1, NFE2L2, PIK3CA, PLK1, RBM5, UBB, UBC, ZFP36L1
Column: 42003_2022_4389_MOESM6_ESM.xlsx-Annie_WY_Chai_et_al_2020-Unnamed_0
Caption: Recent works46–49 based on mapping the genomic landscape of sporadic head-and-neck cancers have implicated PI**3**  Supplementary data 3

Genes (11): CCND1, CDKN2A, EGFR, NOTCH1, NSD1, PIK3CA, PLK1, PTEN, TP53, UBB, UBC
Column: 42003_2022_4389_MOESM6_ESM.xlsx-Lehmans_CR_et_al_2018-Unnamed_0
Caption: Recent works46–49 based on mapping the genomic landscape of sporadic head-and-neck cancers have implicated PI**3**  Supplementary data 3

Paper: PMC9839743
